Paper: PMC9049206
Gene lists read by software from the paper's tables and supplementary files (Rummagene). Names were converted to human gene symbols, whatever the organism studied; row order is not kept.

Column: RA-010-C9RA09866F.nxml--Unnamed_0; RA-010-C9RA09866F.nxml--Carbon_nuclei
Caption: **Table 3**  Molecular correlation time at chemically different carbon sites of clocortolone pivalateC1C3C5C7C9C11C13C15C17C19C21C23C25C27
Genes (9): C3, C5, C7, C9, NUCLEOLIN, PLAC8, POLR3H, SUPT20H, TBL1XR1
